Paper: PMC9596993
Gene lists read by software from the paper's tables and supplementary files (Rummagene). Names were converted to human gene symbols, whatever the organism studied; row order is not kept.

Column: DataSheet1.xlsx-S2-Gene
Caption: Click here for additional data file
Genes (84): AGO2 ALKBH1 ALKBH3 ALKBH5 ALYREF APAF1 CBLL1 CCNB1 CDK1 CYFIP1 DCP2 DCPS DNMT1 DNMT3A DNMT3B DXO EIF1 EIF3D EIF4A1 EIF4E EIF4E2 EIF4E3 EIF4G1 EIF4G3 ELAVL1 FMR1 GEMIN5 HNRNPA2B1 HNRNPC IFIT5 IGF2BP1 IGF2BP2 IGF2BP3 IGFBP1 IGFBP2 IGFBP3 IPO8 JUND LARP1 LRPPRC LSM1 METTL1 METTL14 METTL16 METTL3 NCBP1 NCBP2 NOP2 NSUN2 NSUN3 NSUN4 NSUN6 NSUN7 NUDT10 NUDT11 NUDT12 NUDT16 NUDT3 NUDT4 PARN PHAX RBM15 RBM15B RBMX RRP8 SNUPN TET1 TET2 TET3 TGS1 TRDMT1 TRMT10C TRMT6 TRMT61A WDR4 WTAP XPO1 YBX1 YTHDC1 YTHDC2 YTHDF1 YTHDF2 YTHDF3 ZC3H13

Column: DataSheet1.xlsx-S5-id
Caption: Click here for additional data file
Genes (30): ANPEP ASPN AZGP1 COL1A1 COL3A1 COL8A1 COMP FAM3B FN1 GLB1L3 GREM1 IGFBP3 INHBA LTBP2 LYZ MESP1 MPEG1 MT1F MT1G MT1M MYBPC1 PEBP4 PHYHD1 POSTN RLN1 SMC4 SULF1 THBS1 THBS2 VCAN
